Paper: PMC8938318
Source: Rummagene, which extracts columns of genes from supplementary tables. Genes are given as human symbols even where the study used another organism, and not in the table's order.

Column: main.nxml--Antibody
Caption: Antibodies to be used:SOX10BRN3ATUJ1TFAP2ATRKBRET
Genes (5): SOX10, RET, NTRK2, TFAP2A, POU4F1
